Paper: PMC5770828
Gene lists read by software from the paper's tables and supplementary files (Rummagene). Names were converted to human gene symbols, whatever the organism studied; row order is not kept.

Column: fmicb-08-02681.nxml--Strain_name
Caption: Table **1**  Mycobacterium tuberculosis clinical strains selected for the study based on antibiotic sensitive and resistant phenotypesC1C2C3C4C5C6H37Rv
Genes (5): C2, C5, C6, C4A, C3
